Paper: PMC12511089
Gene lists read by software from the paper's tables and supplementary files (Rummagene). Names were converted to human gene symbols, whatever the organism studied; row order is not kept.

Column: fpubh-13-1686346.nxml-Table_1-Code; fpubh-13-1686346.nxml-Table_6-Code
Genes (11): ATP5PF, F10, F11, F12, F2, F3, F5, F7, F8, F9, MAMLD1

Column: fpubh-13-1686346.nxml-Table_5-Post-item
Genes (8): ATP5PF, F10, F11, F12, F3, F5, F9, MAMLD1
